Paper: PMC6505449
Gene lists read by software from the paper's tables and supplementary files (Rummagene). Names were converted to human gene symbols, whatever the organism studied; row order is not kept.

Column: dez022_supplementary_tables_siii_-_svi_final.xlsx-Supplementary_Table_SIV-Supplementary_Table_SIV_Scoring_sheet_for_genes_with_at_least_one_potentially_pathogenic_variant_described
Caption: the evidence assessment and an assessment template are described in Supplementary Tables SII and **SIII**  Click here for additional data file
Genes (169): DNAH9, DNMT3B, HSD3B2, RSPH9, SOX2, HAUS7, CATSPER1, UBR2, POLR3B, JAG1, CYP21A2, RNF220, ADGRG2, IL17RD, NRAS, SRA1, KDM3A, SOX9, SYCP3, PROKR2, DMC1, TEX11, DNMT1, DHH, NNT, GNRHR, NLRP3, RSPO1, RSPH3, USP26, INSL3, MAP2K2, SEMA3A, SOX3, TTLL5, TACR3, PLXNA1, SRY, SUN5, BSCL2, PLCZ1, FGF17, TAC3, REC8, MEI1, SLIT2, FATE1, WT1, ZPBP, KLHL10, SOS1, STX2, DCC, HS6ST1, NANOS2, KASH5, FGFR1, GATA4, SPINK2, NR0B1, STK36, AR, FSIP2, FANCM, SYCE1, DNAAF4, DRC4, SPAG17, MC4R, SECISBP2, AURKC, APOA1, RELN, DNAAF6, TEX15, DNAI2, CYP11B1, DNAAF2, MNS1, CDC14A, CFAP251, BMP7, FEZF1, CFAP43, DMRT1, CFTR, CCDC40, XRCC2, PLEKHA5, VAMP7, ZMYND15, RSPH1, SLC26A3, TAF4B, TRIM37, SPATA16, NOTCH1, CCDC141, ERBB4, GH1, HYDIN, NR5A1, PROK2, GALNTL5, FSHB, HESX1, FSHR, BNC2, NOS1, TDRD6, AKAP4, DNAAF5, MEIOB, AMHR2, CATSPERE, TDRD9, GTF2H3, TEX14, TDRD7, LHB, MAP3K1, ANOS1, CFAP44, FANCA, AMH, HSF2, DNAAF11, DNAH1, CHD7, BRAF, PDHA2, CYP17A1, CYP19A1, MAGEB4, CFAP300, E2F1, NSMF, HSD17B3, PANK2, DNAAF19, FGF8, PSMC3IP, KISS1R, DNAI1, DNAJB13, SRD5A2, SPO11, AK7, CEP290, CEP135, ABCA1, WDR11, PMFBP1, LHCGR, MTOR, SOX8, CFAP69, MAMLD1, CYP11A1, SOX10, PKD1, UBE2B, BMP4, PLK4, FLNA, GNRH1, DPY19L2, BRDT, CCDC39

Column: dez022_supplementary_tables_siii_-_svi_final.xlsx-Supplementary_Table_SIV-Unnamed_1
Caption: the evidence assessment and an assessment template are described in Supplementary Tables SII and **SIII**  Click here for additional data file
Genes (20): FGFR1, MAMLD1, CFAP251, CYP11B1, TAF7L, DNAAF5, CFAP44, KISS1R, CFAP300, CFAP43, SF1, CYP11A1, DNAAF4, FLNA, NR0B1, NSMF, CYP17A1, ANOS1, FATE1, CYP21A2

Column: dez022_supplementary_tables_siii_-_svi_final.xlsx-Supplementary_Table_SV-Supplementary_Table_SV_Genes_without_potentially_pathogenic_variants_described
Caption: the evidence assessment and an assessment template are described in Supplementary Tables SII and **SIII**  Click here for additional data file
Genes (151): MET, WTAP, RD3, CBX2, HOXA13, PRDM9, KIT, HOOK1, SDHB, FOXL2, FTHL17, TSC22D3, SOHLH1, RHOXF1, DNMT3L, DPP6, SEMG2, AXL, IZUMO1, KATNAL1, FKBPL, FGFR1, CAPZA3, SPRY2, UTP14C, DUSP6, GAPDHS, BOLL, HOXB13, PRM3, KLB, FGFR2, CATSPER3, CATSPER2, DEFB126, SIN3A, DAZL, SLC9C1, POR, CDK2, BRDT, DNAH5, INSL6, GJB2, ROCK1, ADCY10, EMX2, LIPE, TNP1, SPACA1, PYGO2, KLK14, AGFG1, SERPINA5, SDHA, LEP, SDHD, LHX9, SPATA33, CATSPER4, USP1, LHX3, STYX, PLA2G6, TP63, CRISP2, CCDC39, CUL4B, FKBP6, HRAS, CD46, POU3F2, NR0B1, SPATA17, POLG, DNAH6, MEIG1, FGF8, DCAF17, OAZ3, PICK1, DHH, NPAS2, CTCFL, BPY2, TEX13B, SLC34A2, WNK3, MSH4, RXFP2, SEMG1, EGR4, CALCRL, GOPC, CCDC40, SLC26A8, FTO, STRA8, EFNA5, NPFFR1, GGN, PACRG, ACR, SPAG16, DDX53, NLRP14, TNP2, PUM2, DNAH11, TEX13A, LIMK2, AKAP3, RBMX, OTX2, FABP9, NPVF, HORMAD1, CCKAR, PDE3A, SDHC, TEKT2, KISS1, DYNLT3, FHL5, DDX25, KLK4, HFE, PPP1CC, LHX4, AKR1D1, RAF1, NXF2, BCL2L2, CFTR, DNAI1, PCSK1, SPACA3, TBPL1, KRAS, GLI3, WNT4, MAP2K1, TRAPPC9, TYRO3, KATNB1, CREM, CS, H1-7, FUS, TAF7L, KLK8

Column: dez022_supplementary_tables_siii_-_svi_final.xlsx-Supplementary_Table_SV-Unnamed_1
Caption: the evidence assessment and an assessment template are described in Supplementary Tables SII and **SIII**  Click here for additional data file
Genes (12): TAF7L, DAZL, NR0B1, AGFG1, DDX53, TSC22D3, NLRP14, NPFFR1, BOLL, FGFR1, KISS1R, DYNLT3

Column: dez022_supplementary_tables_siii_-_svi_final.xlsx-Supplementary_Table_SVI-Supplementary_Table_SVI_Genes_that_could_not_be_classified_with_the_current_method_and_available_information
Caption: the evidence assessment and an assessment template are described in Supplementary Tables SII and **SIII**  Click here for additional data file
Genes (162): ADAM20, BEX3, NANOS3, FGF9, ART3, GAP43, EIF5A2, MIER3, ARX, NSUN7, SEMA4D, HOXD11, MT-ND3, TSSK2, FGF10, MT-CO2, KLK12, HOXA9, PIWIL1, FLRT3, ODF1, RAD21L1, HSFY1, CRCP, ETV5, IGF1, ALKBH5, OXCT2, PRKAR1A, SEMA7A, EPPIN, AKR1C3, IGSF10, STRC, MT-CO3, CCKBR, MT-CO1, B4GALT1, MT-ATP6, ACTL7B, DLX5, GHR, CSNK2A2, AMN1, CALCA, MT-ND4, MT-ND4L, HOXC11, LIF, CLCA4, GJA1, PRM1, CASR, GJB6, CAMK4, AMELY, ROBO3, BMPR1B, HOXB9, MT-CYB, SEMA3E, ATF3, DDX3Y, HOXC10, KLK15, DKK1, HOXD12, FGF18, CCNA1, KLK3, TSSK4, USP9Y, TSPAN11, NPY1R, PGAM4, AKR1C2, POU1F1, KCNQ1, NRP1, HOXD10, CDY1, MASTL, ACE, SLC10A7, HOXA11, MT-ATP8, ACTL7A, ZNF215, ZNF214, NTN1, STS, MT-ND1, FEZ1, KLK7, CALCB, HOXC12, PIN1, EBF2, PCDH10, HGF, COL1A1, LRWD1, MCM8, NRP2, CXCR4, AKR1C4, HOXC9, EGFR, NECTIN3, RNF17, MT-ND5, PRM2, HOXA10, PAX6, CACNA2D1, SPRY4, CSNK2B, HOXB6, KLK6, RHOXF2B, DAZ1, RBMY1A1, PLXNB1, EPHA5, HSP90AA1, TLE4, SBF1, TSPYL5, DNMT3A, CDC20, B4GAT1, CNTN2, MTHFR, ESR2, EDNRB, NECTIN2, PTN, EXT1, HOXD13, LSM6, EGF, RHOXF2, SEPTIN12, FKBP4, MLH3, HMGB2, YBX2, GPX4, PALM2AKAP2, HOXD9, CATSPER2, TSSK1B, MT-ND2, LEPR, KLF6, NANOS1, BRWD1, ESR1, HOXC13, NOTCH2, HOXA4, HASPIN
